Source: Rummagene, which extracts columns of genes from supplementary tables. Genes are given as human symbols even where the study used another organism, and not in the table's order.

Genes (8): CCL2, IL10, CCL4, IL6, CCL5, IDO1, CCL3, CXCL10
Column: cells-08-00722.nxml--Gene
Caption: the PCR amplifications. Real-time PCR was performed using pre-designed TaqMan probes from Applied Biosystems (**Table 1**)  TaqMan gene expression assaysCOX2ALDH1A1GAL-1VEGF-AMMP9FOLR2MAFACTABMP2BMP4BMP6BMP7

Genes (10): FOLR2, ALDH1A1, BMP2, BMP6, MMP9, MT-CO2, MAF, ACTA1, BMP7, BMP4
Column: cells-08-00722.nxml--Gene_1

Paper: PMC6679123
